Gene lists read by software from the paper's tables and supplementary files (Rummagene). Names were converted to human gene symbols, whatever the organism studied; row order is not kept.

Genes (10): TLR4, TLR2, TLR5, TLR10, TLR1, TLR8, TLR7, TLR6, TLR9, TLR3
Column: 11259_2023_Article_10245.nxml-Table_4-Unnamed_0; 11259_2023_10245_MOESM9_ESM.xlsx-sel_detail-Unnamed_0; 11259_2023_10245_MOESM9_ESM.xlsx-sel_detail-Unnamed_12

Paper: PMC10998774
